Paper: PMC3178896
Gene lists read by software from the paper's tables and supplementary files (Rummagene). Names were converted to human gene symbols, whatever the organism studied; row order is not kept.

Column: TOCHGENJ-5-72.nxml--Methyltransferase
Caption: **1**  Protein Methyltransferases, their Methylation Marks, and Links to DiseaseSUV39H1SUV39H2SUV420H1SUV420H2EZH1EZH2G9aGLPSETDB1SET7/9SETD8MLL1MLL2MLL3MLL4SMYD2SMYD3NSD1NSD2NSD3DOT1LPRMT1PRMT2PRMT4 (CARM1)PRMT5PRMT6PRMT7
Genes (22): NSD1, NSD3, PRMT1, PRMT6, EZH1, KMT2A, SMYD2, PRMT7, KMT2C, SUV39H2, KMT5A, DOT1L, KMT5C, PRMT2, SUV39H1, SETD7, SETDB1, PRMT5, EZH2, NSD2, KMT5B, SMYD3
